Source: Rummagene, which extracts columns of genes from supplementary tables. Genes are given as human symbols even where the study used another organism, and not in the table's order.

Genes (7): CDKN2A, E2F1, ENDOG, EZH2, HMGA1, PLK1, SLC2A1
Column: JO2021-3375297.nxml--Gene
Caption: ENDOG, EZH2, HMGA1, PLK1, and SLC2A1 was set up through the multivariate cox analysis (**Table 2**)  Seven anoikis-related signatures greatly correlated with survival outcomeCDKN2AE2F1ENDOGEZH2HMGA1PLK1SLC2A1

Paper: PMC8727165
